Paper: PMC9905069
Gene lists read by software from the paper's tables and supplementary files (Rummagene). Names were converted to human gene symbols, whatever the organism studied; row order is not kept.

Column: 41431_2022_1207_MOESM1_ESM.xlsx-FINAL-Gene
Caption: been shown or postulated were included in the panels. We again compiled two subpanels **SGP1**  Stroke Gene Panel 1
Genes (158): NDUFA8 GJA1 MRM2 WNK4 NLRP3 TTR APP PDE3A TSC2 PCCA ACAD9 MCCC1 CYP11B2 MMACHC CCM2 F5 TSC1 MEFV GATA3 PDCD10 HBB FGG SLC2A10 JAK2 CST3 HTRA1 TGFB2 NBEAL2 ADA2 COL1A1 SERPINE1 COL4A2 MYH11 MAP2K1 PKD1 CTC1 PLAU FOXC1 PNP KANSL1 ERCC6 TNXB TLL1 ASS1 THSD1 LMNA MFN2 LARS2 CPS1 F10 MMUT COG6 PRKAR1A DPM3 COQ8A F13A1 COLGALT1 BRCC3 COQ2 PTEN PCNT SPARC PTPN11 PROS1 SERPINC1 ABCA1 THBD GAA GLA B3GALT6 MTHFR PCCB CTSA F7 MFAP5 SMAD4 TGFBR1 OTC MAP3K6 TGFBR2 PLIN1 CISD2 STAT1 TREX1 ENPP1 FBN1 EPHB4 LMBRD1 FGB PLOD3 TPP2 NOTCH3 B4GALT1 IVD DYRK1B RASA1 ITM2B YY1AP1 KNG1 C1R ENG STIM1 LRPPRC ACTA2 COL5A1 LMAN1 ACP5 VHL SLC19A2 ADAMTS2 CACNA1A JAM3 STING1 TNFRSF1A ACVRL1 KRIT1 FASTKD2 DOCK8 CBS DPAGT1 SAMHD1 ADAMTS13 ATP7A NFX1 F8A1 SMAD3 GUCY1A1 PLG GCDH NF1 PDE4D TGFB3 FGA SHOC2 EFEMP2 GGCX COL5A2 MYBPC3 HSD11B2 ABCC6 COL3A1 HMCN1 RBM20 MYLK GANAB AGXT PLOD1 CSF1R JAG1 DLD CD59 COL4A1 RNF213 CYP11B1 F2 STAT2 HRAS ANGPTL6

Column: 41431_2022_1207_MOESM2_ESM.xlsx-SGP2_72_gener-Gene
Caption: or postulated were included in the panels. We again compiled two subpanels SGP1 and **SGP2**  Stroke Gene Panel 2
Genes (58): LDLR APOA1 ABCC9 KCNE2 PGM1 SPRED2 GDF2 FBLN5 IL1RN GYS1 ERCC8 SCN5A ELN CYP26C1 PCSK9 GFI1B WFS1 MOCS1 ROBO4 LZTR1 EPAS1 LOX ABCG8 LTBP3 DPM1 NOTCH1 MOCS2 FLNA PARS2 KCNJ2 PIK3C2A EPOR GPR143 FCGR2C SCNN1G NPPA AEBP1 SOS1 SCN1B GPHN BRAF F8 SOS2 ABCG5 RAF1 NUP155 SHOC2 APOB NRAS GJA5 RRAS2 ISCU FOXE3 DLST HNF1B F13B KRAS F9
